Paper: PMC7616026
Gene lists read by software from the paper's tables and supplementary files (Rummagene). Names were converted to human gene symbols, whatever the organism studied; row order is not kept.

Column: EMS196319-supplement-Supplementary_Materials.pdf-0-Antibody
Genes (13): CD274, CD8A, CD86, CCR7, CD4, ITGAE, ITGAX, PTPRC, ITGAM, CD80, CD40, PECAM1, CD24
